Gene lists read by software from the paper's tables and supplementary files (Rummagene). Names were converted to human gene symbols, whatever the organism studied; row order is not kept.

Genes (731): SAFB2, NT5C2, HSD17B1, CCNB1, NCBP2AS2, RPL10L, LEMD3, CENPH, EGFR, LUC7L, NAMPT, USP24, GCLC, THNSL1, SNRPF, XPO6, MRPS12, CTNND1, NOC2L, FASTKD3, VSNL1, VDAC1, RIF1, PDCD11, TRIM28, CSNK2A2, PLOD1, LRRC40, MVD, RBM4, HSDL2, FKBP4, FAM111A, RPL24, PNP, SOD1, WDR43, SPATS2, UTP11, COG7, ZC3H11A, CTSC, EIF2B4, ACAA1, MGST3, EXOC5, CNN2, RDH10, POLD1, ANXA7, PRPF19, AKAP1, TMEM33, RRM1, WDR46, KLF6, SOX2, TMPO, NIFK, PRPS1, RANBP1, ASAH1, CRKL, PWP2, SACK1H, CKMT2, CUX2, EIF3F, INTS5, SGPP1, TMEM181, RPS17, HADHA, LRRC59, AHNAK, PHF5A, POLR2B, PGLS, SURF6, MRPL53, TRMT10C, STK3, TSPO, RPL23, ARL3, FASN, MIDEAS, PAXX, USP2, CMIP, FUBP3, TIMMDC1, PIAS4, NIPSNAP2, KAT5, CPSF1, FRYL, POLA1, CTNNB1, DHCR7, HSD17B11, NEK9, PCBP1, RANBP2, MTOR, MGME1, RPL37, VPS26B, RPS27, GOLGA6B, NUP88, MYH1, AKT1, RPL32, PYCR1, GNL2, ATAD2, RYR1, POM121, ACTRT1, MYO1D, CPNE3, ETHE1, HEATR1, RPSA, NFASC, TIMM17A, DYNC1H1, WDR76, NIT2, ERCC5, TXLNA, DTNA, RTF2, EIF5B, MAP7D1, HNF1B, CFL1, SAAL1, HACL2, UTP6, ACAP2, CHRM2, NUFIP1, BIRC6, MYH9, SMARCA5, PRSS3, PRDX1, LARS1, JUP, C12orf57, EIF4A1, MEPCE, PPA1, DHX9, FIG4, EPRS1, MTERF4, MUC1, ZNF215, PCNA, SGTA, TSR2, PLAA, USP1, FAM120C, RSL1D1, HCCS, TAF10, URB2, AGK, ALDH1A1, PITX1, RAB8A, BCAS2, POLRMT, DARS1, RNF113A, ACO1, ATP2A1, SIRAL1, SLC35G1, ZNF280C, GMDS, OGN, KPNB1, DDX19B, NUP62, NR0B1, HNRNPH1, HIP1, FNDC3A, XPO1, SNW1, AFG3L2, STATH, VDAC3, THEM6, CBX3, SRD5A3, TUBB, EEA1, RARS1, COG8, EXOSC3, PELP1, RPL18A, RPL34, BMS1, DDX52, CS, BEND4, ATR, PTRH2, CMAS, CDKN2AIP, AKR1C3, NT5C, CBX2, INTS1, FASTKD5, MRM1, RCCD1, OAT, ACACA, DYNLL1, COXFA4, XPO7, PLPP6, KPNA5, ANKRD1, AGPS, DCUN1D1, NANS, SNU13, PRDX2, DARS2, ACAD9, EIF3M, MMS22L, CENPB, POLR1D, GRK2, CDK6, PRAF2, PKM, XAB2, S100A3, SCAF1, TRMT11, WDR5, PCYT1A, POLR2A, SUCLG1, ACTR3, ELOA, ORC6, TRIM63, XPO5, G3BP1, HK2, CPSF2, CHCHD2, MLKL, EXOSC5, ZMYM2, LARP4B, IDH1, MACF1, HSD17B12, RBMY1A1, ZNF214, PPP1CB, HDAC9, BCL2L1, RPS11, SLC25A4, EMP1, PHYHIPL, RHO, PLK1, PRDX3, RPA1, TMOD3, SEC63, NDUFAB1, TUFM, RNF4, MED29, IPO9, TCF25, PRDX4, RPS2, TTC27, SLC5A3, HEATR3, KIF2A, AARS1, UTP20, MPV17L, HUS1, RPL36AL, NKD1, NTPCR, TXNIP, RAN, BCL2L11, MMAB, ATXN7L3B, RPL35A, RDH13, ABCE1, NCAPD2, VPS35, TRIP13, ZNRD2, ALKBH4, MT-ATP8, PDS5A, UBE2R2, SET, LMNB1, RHOC, LRPPRC, PMPCB, PCLAF, RPL3, MAPK1, TLN1, CAD, HNRNPF, YAP1, COG3, TBX1, NDUFA1, MYCBP, SYMPK, FXYD6, TBL3, KIAA1671, PAFAH1B3, ASMT, NCOA3, TBC1D1, CASP4, GPD2, MGST1, FRG1, MAP3K2, CSK, ARFGEF2, PSME2, HMGB3, SLC25A5, UBE2O, RRP9, CHLSN, NECAP1, ACTR5, IQGAP1, NUDT11, ITPR2, MCM6, NUMA1, PES1, HSPA9, RNH1, TAF4, PROX1, F3, TRMT61A, STK38, CDKN2A, KIF4A, TMA16, DPAGT1, DNTTIP2, MUC2, CDK2, RPS27A, CCL28, SRRM2, FASTKD4, ATAD1, PDHA1, DCXR, TBC1D2, BHMT, PLIN2, CPT1A, UBE2V1, IFT74, GNPAT, DNAI7, DLAT, CCT5, ILKAP, ANKS1A, TCP1, EPDR1, CBLIF, ADA, MAVS, VAC14, PTGES2, BRIX1, RBM5, SUPT16H, TARDBP, TPP2, GCN1, STT3B, PRDX6, VARS1, DDX39A, SOAT1, TOP1, NCAPG, PNN, DCPS, LIN7C, TFIP11, PREB, SPTLC1, EP300, SF3B1, S100A14, RAE1, NOSIP, SNRNP200, CTSD, CLEC19A, TUBA1C, BORCS7, RNF169, TMT1A, IMPDH2, BAP1, EXOSC4, TCF7L1, BAIAP2L1, FOXK2, MT-ND3, NAT1, MTCH2, NACC1, C19orf73, MT-CO2, PSMB2, RBM12B, RRP8, CNOT12, GNL3L, NLRP14, UBLCP1, CERT1, EDC4, POLA2, GK3, TNS1, CDK7, TAGLN, PPAT, CXorf38, DDX47, BOP1, TIMM23, SLC22A3, TMEM245, DYM, RPS12, ACOT1, RPL27A, KIF23, ERCC3, RPS21, SGSM3, SERPINF2, TOP2A, BZW2, OCIAD2, TAF6L, MRPL44, CBX8, CAT, AURKA, MACROD1, MATR3, AKR1B1, NNT, SRPRA, RPS15A, SHPRH, EEF1A1, EPHX4, HDAC1, PHAX, SLC25A2, PPOX, CLASRP, UCHL3, EXOC2, PSMD1, FASTKD1, NUP214, EIF2S2, SDAD1, DTYMK, OXA1L, SRBD1, AKAP17A, RPS6, CDC42BPB, PYGB, SNX2, TECR, TMT1B, NCAPD3, PTGES, ARHGEF1, HDGF, CTPS1, STAU1, SYPL1, ACAT1, SEC61A1, FKBP5, GAPDH, SSRP1, FLVCR2, GRPEL1, SMNDC1, SRR, STX1A, SLC25A1, TM9SF3, VCP, DDX51, SMO, DDX27, SART1, NOP56, BDH1, YWHAQ, TFAP2E, MTHFD1, EEF2, PNO1, BRAT1, NOM1, SFXN2, COQ8B, METTL16, RPS8, SND1, FLNA, GFPT1, HMGCS1, PALD1, DST, FBXW7, LRBA, TXNDC12, ICMT, RPL4, SLC25A3, BLOC1S3, MED1, ABCC1, IFT122, OARD1, CHERP, ZHX2, TXLNG, DDX23, CISD2, ACSL3, ATM, AGPAT5, MKI67, PGM2, NDC80, MBNL1, ATXN2, CLIC4, MCM5, BTF3, MRPS30, EFNB2, GLRX, ALG1, HSP90AB1, DCK, SAMM50, SARS1, ACLY, TTC1, MRPL24, UNC45B, RPS5, RGN, RCC2, EPHA2, BCL6, SRP9, DDX3X, SRSF4, NES, HAUS1, RRP1, ENO1, SOX9, LCP1, MACC1, MDN1, LPP, UQCRC2, TPO, KIF11, ORC1, SNTB2, SPINT2, TSPYL1, ARMC1, SLC25A22, NUP205, CDK1, SRPRB, CHDH, KARS1, FBL, YES1, MORC3, PTPMT1, HTATSF1, MTHFD1L, INPP5J, CARS1, MRPS6, CDC34, NSUN2, RPN2, TK1, VIM, DDX6, CTDNEP1, EIF2S3, EIF5A2, CDCA2, ERMP1, FABP5, ADRM1, FMR1, EIF4G1, PSMC6, ATP13A1, FTSJ3, PPIA, POLR1A, OTULIN, SGMS1, EXOC8, RARS2, RPL30, UQCRC1, CAND1, DDX5, NSRP1, EIF3A, RAB14, CCDC86, SLC17A5, CEBPZ, TXNDC17, KHSRP, DIO3, CAPN1, FAABTP, NOP58, RPL14, PITPNA, YEATS4, ATP5PB, RTRAF, SLC25A20, CLPX, MRPS14, RACK1, ARL6IP1, RB1, NAA40, DNMT1, HNRNPUL2, L3MBTL1, RPS6KB2, CCM2L, HSPD1, MPHOSPH10, ACADS, IARS1, SMYD5, YARS1, LAD1, UBE3C, ITPR3, ATXN10, RPS3A, RAD21, LPCAT1, KLC1, BOLA3, DDX1, LYPLA2, GSTP1, PPP6R1, COPG1, CBX4, KIFC1, MRPL58, CAPN5, ECPAS, LEMD2, UBXN4, TFF2, TXNL1, DIDO1, RRAD, GOLPH3, CSE1L, VDAC2
Column: mmc3.xlsx-Table_S5-Unnamed_2
Caption: Multimedia component 3

Genes (1302): WTAP, TXN, ZW10, HNRNPAB, TCP1, DNAJA2, DECR1, PSMD4, SRSF1, ARG1, SNRPC, GPS1, ACTN4, DDX1, BRIX1, PLRG1, YBX1, IARS1, FHL1, MRPS18B, RPS15, MYO6, KARS1, RBM28, KPNA2, HSPA14, TOMM34, U2AF2, RCC1, ACP1, RPL27, TAGLN2, KPRP, PPIL1, ACTR2, CDC37, CAPZA1, TXNDC17, GPATCH3, RBM14, PRPF38B, MRPL21, GSN, CRKL, BPIFB1, EEF1G, SDF2L1, SF3B1, BLVRB, LGALS3BP, SF3B2, TIMM50, TSLIG3A, TFB1M, CLIC1, HADH, LIN7C, MRPS34, MYBBP1A, NDUFS3, PHOX2B, TKT, RPL34, PSMB6, CWC15, DNAJC9, GGCT, EXOSC1, KRT23, HP1BP3, EXOSC9, BCCIP, THOC3, ERP44, SRSF11, HAX1, PDZD11, PFKL, FLNA, KRT83, RPS29, YBX3, CPSF7, VCP, LEO1, PRPF31, COPB1, PDHB, HADHB, GALK1, TMEM33, PRPF38A, HRNR, PIP, NME4, H1-10, STT3A, CLNS1A, CNN3, ARL1, C1orf35, MTCH2, SRRT, KRT78, POLR1C, PPIH, CAPRIN1, YTHDF2, SAP30BP, KRT75, PPP2R2A, RAN, NDUFAB1, SNRPD1, RACK1, KRT13, RPS24, UBAP2L, NAE1, CCT6B, TOP1, ARF4, PRKCSH, CANX, STAU1, MRPS17, RPS8, IQGAP2, MED20, DRG1, ALDH1B1, SAAL1, SCAMP3, RPL10, MTDH, EIF4A1, AK4, TMPRSS7, HNRNPH3, SCAF4, SF3A2, THEMIS, PSMA1, PGM1, LRRC59, NMT1, CEP290, TMPRSS13, CACYBP, DDX23, HDLBP, PRR4, IPO9, ZC3H15, EEF1A2, PSMA3, EEF1D, PSMD12, GYS1, HBA1, MAT2A, ALYREF, A2ML1, WDR77, DCTN2, MT-CO2, TPD52L2, NXF1, LSM1, HNRNPU, IGBP1, PEBP1, FSCN1, EIF2B2, RCN1, RPL6, ALDH18A1, ATP5F1C, ANXA5, BANF1, TMED10, CNOT9, DUT, KRT5, GTF2I, UCHL1, KRT33B, HNRNPC, RANGAP1, AARS1, PPP2R1A, SUCLG2, RPL5, PPM1G, HM13, CRTAP, YWHAZ, KRT2, FLG, CBX3, VPS29, CFL1, PIH1D1, HNRNPR, ERI1, FLG2, NCCRP1, CCDC47, PPIL3, AK1, FBL, PHF6, HSPA9, NOP2, CALML5, IRS4, RPS14, MRPL43, NDUFA12, NHP2, COX4I1, PFKM, UBE2L3, CKAP2, RFC3, SNRNP40, ACAA2, ELAVL1, DAP3, HSP90B1, RPL18A, DDB1, AIP, SNRPA1, PTGES3, SKIC8, LYZ, SEC13, RPL24, PSMD10, POLDIP3, MRPL19, SF3B5, SRP14, PGRMC1, MRPS31, MRPL18, FXR1, TBL2, LUC7L, TJP1, RPS11, GMPS, TUBB4B, PRPF40A, ASCC1, EIF6, PSMB1, MRPL20, EBNA1BP2, TSLIG3B, PRPF19, NCBP1, MRPS7, PSMG1, RPL31, TP53, MDH2, MRPL46, EBP, PLBD2, SUMO4, HSPA5, HSPB1, STMN1, PPIB, RRP15, RPL18, SLC25A5, KATNAL2, ATP5PB, KRT8, DAZAP1, RPL8, VTA1, HSPE1, RPL35, TBCA, RPS25, PDCD6, PTBP1, MRPL40, CPOX, LARP7, HSP90AA1, BCAP31, RPS7, NDUFB10, EIF5, LCN1, SEC22B, SMC4, MCRIP1, STMN2, PREX1, TARS1, DSTN, RALY, RTRAF, MRPL9, CBS, FDPS, DHX29, EDF1, MRPS28, HSP90AB1, PRP4K, HSPA4, ZNF207, CARM1, SF3A1, AIMP1, KRT17, MRPS2, ELOC, MSN, NUFIP2, KRTAP11-1, CAT, PDIA6, SSRP1, RIOX2, KRT31, NAMPT, EEF2, COX5A, RPS27, HNRNPF, RRBP1, UCHL5, RB1CC1, THRAP3, PYGB, CNBP, TPM1, ECHS1, DNAJB11, CCDC157, FKBP4, MEX3D, RFC5, MYH14, DIABLO, CTSA, NDUFV1, RBM10, CCT6A, TUBA8, API5, SAE1, ISY1, MRPL44, RNH1, DNMT1, HMGA1, PRMT5, C1QBP, CKB, CDSN, ELOB, MRPL30, COPA, MFAP1, SDHA, SHROOM3, ACTL6A, PSIP1, GLUL, ANP32E, HNRNPUL1, SSB, ATP5MG, CHP1, WDR5, NDUFS5, RPS12, APRT, EFTUD2, MRPL17, USP39, RPS17, SRFBP1, OAT, RAB14, NOD1, CCT8, TPM4, SMC2, ACIN1, MRPS24, RARS1, PRPF6, SMC3, SART1, KRT77, NCBP2, CSNK2A2, SBSN, IGF2BP1, DDX18, SREK1, EXOSC6, RPL30, MRPL27, LYRM4, CPNE3, PA2G4, ATP5MK, SF3B3, RPL10A, BAIAP2, COPB2, RPL38, EIF4G1, EIF4E, THOC6, ATP5PO, SNRNP200, HMGB3, KRT16, EIF4B, PSMD6, NME1, MRPS5, SLC16A1, IDH3A, GAR1, ZNF638, SRSF7, MYH9, PHGDH, MYL6B, DLAT, ILF2, RPN1, DLD, SRSF5, SRSF9, ZC3H4, ADISSP, COPS8, SKP1, S100A9, WDR82, EWSR1, BTF3, MTREX, LDHA, UBA1, SNRPD2, ATP6V1D, GSR, MRPS22, DMBT1, CCT2, PRDX3, MAGED1, GART, AHSA1, TMED5, SAP18, CASP14, EIF4A3, POLR3D, LGALS7, DHX15, MRPL32, TIMM8A, AK2, MRPL48, STON2, KRT14, MSH2, CIRBP, CLTC, NOP58, G3BP1, PGK1, MCM5, DNAH8, POP7, THOC1, EIF4E2, NOP10, EXOSC10, HNRNPH2, KRT80, KYAT3, PRRC2A, MORF4L2, WBP11, RPS21, TRAP1, CHCHD3, CPA4, HAL, SETDB1, CYCS, CHORDC1, AHNAK, PIN1, ATP5F1B, TIAL1, GTPBP4, EIF3I, RPL14, SMARCE1, RPL13, PSMD8, HNRNPDL, NDUFA8, RPL37A, COPZ1, TRMT10C, ATP5F1A, ARPC4, MATR3, ISYNA1, HSD17B10, TUBB, ATXN2L, CPT1A, NDUFS4, TIA1, CHLSN, ITPA, CTNND1, ATP5PD, CSTB, PFN1, VDAC2, RPL15, TUBB6, CD2BP2, PCMT1, MRPL12, ATXN10, SRSF2, SLC25A11, VDAC3, XPOT, FASN, FEN1, TMEM109, CCT4, NIPSNAP1, CAD, ALB, LRRFIP2, G3BP2, FMR1, TRIP13, RNASEH2C, PRRC2C, EIF3F, PFN2, AIMP2, RPL22, CHTOP, RAB7A, HSPH1, SRSF10, GTF2F1, DYNLT1, PRPF8, PABPC4, RSRC2, P4HB, HMGB2, NTPCR, LARP1, CALML3, UPF3B, RNMT, MRPS16, CDC5L, TRMT1L, ATP1A1, IGL, TBCB, MAZ, ACTR3, PSMD3, MOV10, KRT1, PKM, SF3A3, IDH1, HADHA, SRSF3, SYNCRIP, MRPS26, HACD3, RPL27A, GANAB, FUBP1, YTHDC2, FKBP3, EXOSC5, NUSAP1, NUCLEOLIN, COPE, ENO3, ANP32A, CCNK, BZW2, CLTB, GPI, PCBP1, TOMM22, PWP1, RPS27L, RRS1, ZCCHC3, CCT5, GFPT2, NACA, SPTAN1, MAPK1, CSNK2B, PDCD6IP, NDUFS2, GYG1, RPP30, SRP68, MRPL58, CNPY2, CIAO1, PYCR1, SUPT16H, SRP72, SRRM2, NUCKS1, EXOSC7, ARCN1, RPL19, MRM3, H1-2, LRRC40, ATP5F1D, DHCR7, RPL12, AZGP1, GTPBP1, EIF3L, HAT1, TARDBP, KHSRP, RCC2, KHDRBS1, HDGF, TRIR, SLC25A13, GOLGA4, PFDN2, DDX27, DNAJA3, RPLP2, UBXN1, DBT, RPL3, RBM34, GOT1, ALKBH5, GLOD4, GSPT1, PSMB3, TPM3, LRPPRC, DDX5, MAP4, SUCLG1, PRDX6, EZR, MTHFD1, NDUFA13, SFPQ, ATP5MF, RCN2, MRPS27, ETFA, EMG1, SEC61B, ACAD11, ATG3, HSD17B12, SND1, TM9SF3, PARK7, FABP5, EIF3E, BLM, SSBP1, MYH10, RNF126, PPP1CA, PSMC3, NDUFS1, PPP6C, HNRNPL, NSUN2, HNRNPUL2, KRT82, LUC7L3, UBE2I, STEEP1, NOP56, PSMF1, ANXA1, PURA, THOC2, PSMC6, RPS28, POLR2E, TNPO1, BOLA2, GRPEL1, DSP, SLC1A5, C3, YWHAB, VPS28, CIAO2B, MARK2, EIF3A, TMPO, IDH2, RFC2, TPI1, PCNA, TALDO1, TPD52, HNRNPA0, YTHDF3, YWHAE, LSM12, RPL35A, EIF2S2, NAP1L1, ETFB, NASP, NKRF, GPATCH4, SRSF4, HK2, RFC1, PDCD5, DARS1, LMNB1, CDC42, EIF3D, STUB1, NPM1, SNRPD3, PBDC1, MPHOSPH6, GSDMA, ALDOA, NPEPPS, SRSF6, H1-3, TUBAL3, MAP1B, ATIC, PSME3, IDE, FTSJ3, HMGN2, KRT36, SRP9, RPL22L1, SHMT2, MRPL38, PDHA1, PFKP, MRPL53, MCCC2, MRPS14, PRDX4, NUDC, AP2A1, POLR2H, PPAT, DHX57, XRN2, COPS4, RPL29, VPS26A, PPIA, U2SURP, ASNS, RPS20, RPL26L1, PAICS, ATP2A2, PSPC1, UMPS, RPL36AL, KPNA6, HSPD1, EXOSC3, TLN1, JUP, OTUB1, ERP29, MCM4, TRMT112, SCYL1, RUVBL2, DSC1, SF3B4, MARCKSL1, TGM3, RPL36, PRPS1, FAF2, PRC1, PRSS3, C12orf43, DDX17, LACRT, CPSF6, RAB5C, EEF1E1, PHF5A, ARHGDIA, GNG12, XRCC5, TXLNA, CYB5R3, REEP5, UBE2K, GOT2, ILF3, PRSS1, SDHB, MRTO4, DCD, PPA2, NUDT21, SNRPF, RPS23, SLC3A2, CALR, MDK, TFG, ATP1B3, EIF2A, CYC1, EIF2B1, BAG4, SMU1, GAPDH, MRPS9, RPS19, TCOF1, LOXHD1, RPL28, C8orf33, RPS3A, TUBB8, TUFM, MTA2, SF3B6, SSR4, FARSB, AGK, SERPINB12, LTF, PYGL, ATP5ME, KRT4, RBMS1, HNRNPD, GRWD1, DDX39B, NDUFB4, CCDC124, DSC3, PDE12, CA2, H1-0, CSE1L, DHX30, RRP1B, CMSS1, NDUFS6, DPYSL2, FARSA, U2AF1, SYPL1, MRPL22, RPL26, DKC1, RPL4, RBL1, ARPC3, RPLP1, HNRNPK, NOLC1, KRT85, HNRNPM, PLS3, AASDHPPT, APMAP, TSR1, ABRAXAS2, LUC7L2, RPS15A, PIGR, PDIA3, EXOSC8, EIF3J, RTN4, CSDE1, IGF2BP2, LYPLA1, RBM3, NDUFV2, PKP1, SRM, PHB1, CASC3, TRA2A, RPS4X, GNB2, LMNA, VIM, EIF3H, KRT9, PSMD1, TSSC4, RPL9, PSMA5, USP10, ABCF1, RPL23A, CAPN1, SOD1, GPN1, RPS13, SLC25A6, PSMD13, LBR, ADRM1, SRPK1, RBBP4, TPP1, TMA16, PSMC5, PHB2, EIF2S1, MAGOHB, THUMPD1, XRCC6, TPM2, YWHAG, PNP, KRT10, SSR1, LARS1, TUBA1C, PPA1, PSMB4, PRDX2, DNAJB1, STRAP, YWHAH, AP3S1, DAD1, IGF2BP3, PYGM, STIP1, IPO7, UBE2M, SNRPA, CKAP4, PRDX5, RTCB, UPF1, MTPN, CSRP2, GNB1, GNL3, GTF2F2, CAPN2, DDX46, PSAT1, ALDOC, PABPN1, PYCR2, TXNDC5, BUB3, PCNP, VDAC1, XPO1, PSMB2, PRPF4, PSMC2, RPA2, LSM5, ETF1, AP2B1, MRPL49, H4C1, NDUFA2, SRRM1, UQCRC2, P3H1, ACADM, TGM1, ADSL, PRCC, SF1, RBM39, IPO4, ALOX12B, NONO, POP1, IMPDH2, CBR1, SLC25A3, RPS3, ENO1, RPL36A, POF1B, RPL7, NUDT5, CEP112, PUF60, PSMD2, MRPL1, HSPA8, SNRNP27, SERBP1, EMD, PRKDC, DNAJA1, MRPL14, RPSA, RPS9, JPT1, MYL11, RPL13A, KRT6B, ECH1, RBM4, ANP32B, PARP1, IDH3B, PCK2, EXOSC2, CHD3, CNIH4, RPL17, ABHD14B, SFXN1, DSG1, HSD17B4, RPS27A, HNRNPA2B1, UQCRC1, NDUFA5, UQCR10, VARS1, CTTN, ABCF2, DBI, RAMAC, PSMD14, BLMH, MRPL57, DDOST, CLPB, MRPL16, NAT10, TMSB10, MRPS33, SUCLA2, JCHAIN, TPT1, CGGBP1, MRPS10, KIF2A, PDIA4, DDX24, CCT7, NAP1L4, CTSD, OLA1, RPS2, MCM3, MYL6, MRPL23, EPB41L2, PSMB5, HBS1L, KRT33A, IPO5, C19orf53, PSMA4, FKBP1A, PTMS, RRP1, RPN2, KRT19, HDAC2, COX6C, UQCRQ, COPS5, ERH, EIF4A2, DDX21, RPL23, PGAM5, KPLCE, SNW1, EIF3M, TECR, HIGD1A, PSMA6, KRR1, RPS6, TXNDC12, LDHB, PSMD11, DDX41, HPRT1, RPA1, CAP1, RPS18, AAMP, STOML2, MDH1, DCTPP1, PRDX1, SNRNP70, COL1A1, SLPI, KRT6A, MRPL39, LYAR, MRPL50, RBM7, EIF4H, BSG, RSRC1, TMED9, EIF5B, GSTP1, GNG5, MAPRE1, HDAC1, MCM6, SLC25A1, PGAM1, AGPS, GDI2, ACTG1, AHCY, NAA10, EEF1B2, MRPS25, ZRANB2, COQ8A, MAGOH, POLR2C, CAND1, PSMD7, MARCKS, UFD1, PTMA, C11orf98, CS, MRPS35, PRMT1, ACLY, CSTA, PYM1, DNAJC19, IK, ALDH9A1, VCL, VPS13D, BAG2, CPSF1, DLST, SARNP, AIFM1, SFN, TUBB4A, IQGAP1, SNU13, DYNC1H1, CLTA, EPRS1, MGST1, EIF3B, DEK, PRPF3, DDX6, TRA2B, YWHAQ, KPNB1, TRIM28, RPS16, RUVBL1, RANBP1, DDX50, LSM3, EIF3G, TMEM132B, VPS35, MCM7, EMC2, KHDRBS3, MRPS23, RPL11, NDUFAF3, PTDSS1, COL1A2, RPL21, TTC1, BYSL, DHX9, RBM17, UBE2N, LAMP1, SEC11A, IMMT, RPL7A, PPAN, YARS1, DNAJC7, RPL32, LSM2, CDKN2A, HNRNPA3, SNRPB2, RPS5, PSMC4, RSL1D1, MIF, SERPINH1, PDAP1, NEMF, BCAS2, COX7A2, CFAP20, KRT7, TRIM21, CALU, DYNC1I2, TXNL4A, OSTC, RPF2, SLC25A10, FUS, S100A8, NOB1, RFC4, RBM8A, GLO1, LSM8, NIP7, NEFM, FAU, SNX9, HMGN1, CKAP5, SNRPE, CCT3, BCLAF1, SMNDC1, KRT6C, SRP19, PSMC1, CKMT1A, SUB1, UGGT1, EIF3K, UQCRH, TAF15, EXOSC4, ATP12A, SLIRP, ACAT1, CDK1, CTPS1, HNRNPH1, TUBB3, KRT34
Column: mmc3.xlsx-Table_S6-Unnamed_1
Caption: Multimedia component 3

Paper: PMC10692921
